Paper: PMC12167738
Gene lists read by software from the paper's tables and supplementary files (Rummagene). Names were converted to human gene symbols, whatever the organism studied; row order is not kept.

Column: 12672_2025_2392_MOESM8_ESM.xlsx-Sheet_1-lable
Genes (27): BECN1, MAP1LC3A, ATG7, ATG4A, ATG9B, ATG13, ATG10, WIPI1, ATG101, WIPI2, ATG12, ATG16L1, ATG14, MAP1LC3C, ATG3, ULK1, ATG16L2, ATG4D, ATG2B, RB1CC1, ATG9A, ATG4C, ATG4B, ATG2A, MAP1LC3B, ULK2, ATG5
